Source: Rummagene, which extracts columns of genes from supplementary tables. Genes are given as human symbols even where the study used another organism, and not in the table's order.

Genes (1294): MEX3C, TNFRSF11B, NUDT13, ADRA2C, DYRK3, RNF186, PDP1, GHR, TRAF2, ACSBG1, ATP1B4, NIPAL2, MTBP, TTLL11, SLIT2, KTN1, TPCN2, AP4B1, DUSP16, RNASEH2B, LASP1, TANC2, LIMA1, SPANXN4, MORF4L1, ADAT2, BIRC2, GRB10, GRIA3, SYTL3, HOXC12, RIC8B, CEP78, NCKAP5, SLC13A2, CADPS, GRAMD1A, MICAL3, GALK2, FAH, HTR2A, FUS, DDX10, MGST1, KCNS2, ACSF2, CDC7, CWC15, SPAG17, DNAJC12, PCDHGA12, PTER, KLHL4, BRME1, CASP8, INSC, CNOT10, CCNJL, DENND5A, CALN1, LIMD1, PDE4B, CEP112, A2M, PIWIL4, MBNL1, RPL38, CYP11B2, P4HA3, SEC61B, FERMT3, PHF21B, ZNF706, ARHGAP22, SFI1, ALMS1, IER5L, HOXC6, PIAS1, RYR3, TRAPPC3, SLC48A1, CRIP3, TULP1, PAPSS1, MRPS27, REN, KRTAP12-2, FGFR3, LRRC37A3, RFTN2, GAS1, MYOZ3, UBA6, RPH3AL, IFITM10, RNF168, ESRRB, SPSB1, MN1, FOXN2, ZDHHC22, IGLL5, ALK, EDA2R, PPP2R3A, SCML1, TOMM5, SLC25A33, NAE1, ZFHX3, CAMK4, SYPL1, GOLIM4, PIK3R5, POU1F1, PAG1, DUS1L, ACSS3, LHFPL2, RND3, POU6F2, P2RY2, UBE2G2, SKAP1, TG, GPD2, NTN4, NR2F1, ARHGAP17, SMAD4, LRRC28, GUCA1A, RBPJ, MYH7B, RPE, MAP3K14, KCTD2, DUSP5, SLC7A8, IL1RAPL2, FAM20C, RAB42, CEP164, WWOX, HDAC1, PTPN9, GPBAR1, BMX, PIK3R1, ROBO2, S100A16, ANKRD53, PANK2, RAPGEF4, HCFC1R1, EN1, MAP3K2, FLYWCH1, ITPRIPL1, CYP1A1, HIRIP3, NCALD, SFMBT1, PAK1, ZFPM2, TFIP11, KLF15, UCHL3, GTPBP3, RGS10, DIAPH2, ZNF750, PRKX, MRPS22, LUC7L, PSMC3IP, CCDC59, LRRC24, PPM1L, MAU2, GOLM1, SRGAP3, THEM5, STAB2, SYTL5, PDZD7, EMB, PHGDH, MANSC1, EPC1, GABPB2, PLS3, ACVR2B, VEPH1, PAPOLA, CHKA, E2F1, SATB2, CRCT1, CHRDL2, LSAMP, MMP16, DHX15, BEND5, FAM32A, TECRL, NWD1, SETBP1, STK24, NT5C1A, SNX7, SPINK4, SYT13, PRDM5, S100A10, PMAIP1, TRIP13, IGF1R, NR3C1, B3GALNT2, RAB11FIP4, EML4, P2RX5, ARID3A, MTMR6, C1S, PSD, L3MBTL1, IL4R, DUSP14, FAM3D, PTCHD1, ELAC2, CLEC14A, STAC, WIPF3, FGR, EFNA5, ADAMTSL1, B3GAT2, DYNLT3, TMEM171, NLGN1, RBMS3, PRDX2, KAT6B, PSKH1, SMAD6, GRK4, RALB, TOB1, PCNT, TFRC, KIF5C, OTOS, SHISA3, STOM, MTUS1, PPP2R2D, KCTD15, BEST1, TET1, USP25, PDS5B, SERPINB8, UNKL, C1QTNF8, HRH2, RGS20, UPK2, FUT8, DAPK2, NAB1, NCF2, WDR27, DAPK1, CIST1, YWHAZ, PARK7, ZDHHC18, LAT2, ELN, GRAMD4, TRRAP, SNAI1, PAPPA, METTL2B, OR6A2, TNS4, SNAI2, SLCO4A1, LSM3, TRPS1, GPT, EXT1, KRTAP5-6, MUC5B, STIM1, PLXNA2, FAM43A, TRIT1, PRRG4, PRPSAP2, PTPN4, ELAVL2, ATXN10, HEMK1, OTUD7A, ZGLP1, SYN3, C19orf53, MMD, TSHZ1, MET, CHST2, PFKP, ESRP2, LITAF, SLC44A1, TIPE3, TCF7L1, MNS1, HDAC9, SPON1, ILF3, ZC3H12C, PDCD1, NPR1, DOCK2, C1orf21, HEG1, EGFR, LRRC4, ASCC1, ANXA5, SACK1D, DNAI1, TRPM4, DCDC2B, MYH13, EIF2D, MYOM2, SOCS2, PAX5, CDKN3, BDH2, SLC1A3, SCUBE2, CLTA, NFIX, BLCAP, TGM6, SRSF3, NOSIP, RALY, INO80C, KIF25, RRM2, ACTR1B, MKX, SH3GL3, MEGF10, KITLG, PTK2, BNC2, BBS7, DUOX1, PDE3A, ANKFN1, TCF23, MACROD1, IL17RD, CEP63, MTA1, CEP89, DAPK3, TOP1, C1QTNF6, CHRNA9, LIAS, CADM2, MACROD2, TMEM86A, SH3BP2, CDH4, GLI3, RAD54L2, CYP27C1, CIB4, CYP27A1, PTPRG, VPS28, PPARGC1A, KAZN, STAMBP, RASSF9, SHANK2, CERS2, IFT57, RTTN, CEP250, KLF13, KCNH1, GRIN3A, KCND2, EPHA4, MYO1C, CPSF3, HPX, ZP3, FAM117A, KDM4C, ST3GAL1, ANKRD18A, SCRIB, PRKD1, CD244, CHD6, POLE2, DMKN, SPACA1, TLN2, PLEKHG4B, SIX1, ASXL1, ASNSD1, MAT1A, ADAMTS17, ERC2, EFS, TSHZ3, TTC7A, PLEKHA2, LTBP3, NXN, TMEFF2, MARCKS, GZMM, USP7, ZSCAN20, ZC3H7A, NCEH1, SHQ1, CACNG5, GNL1, WDR62, FER1L5, STX11, RUNX2, RASAL1, USH1G, PLXNC1, ANXA11, KIAA0586, KHDRBS1, EBF3, STK11, TMEM163, INHBA, TRAK2, NPTX2, SLC4A4, PTAFR, CSTF2T, UTP14A, KCNC4, SNX9, DOCK7, ZDHHC1, CDH11, LYL1, ABCC8, RAB33A, ADRA2A, DLX4, DENND3, TBX3, NXPH1, UNC93B1, PEX2, DCPS, TBC1D12, SFRP1, CBLB, SERPINB5, SAMM50, CXCR1, APBA1, ZMAT5, ITPR1, MECR, RACGAP1, ZSWIM2, RBBP4, IFNAR1, ASAP1, DSEL, SYNDIG1L, GTF3A, SPIRE2, RPA3, NPL, PTTG1IP, PKDCC, CSAD, ZNF536, CCDC40, IPO11, PRDM16, DPYSL2, NKAIN1, TTLL5, CYTL1, UGT2B7, SHH, RNF11, RBCK1, U2SURP, OPHN1, LAPTM5, PPAT, PTGES, MEOX1, ZDHHC14, NRG4, GALNT1, BMAL1, FABP5, ZC3H18, HMGCR, ARL15, POU2F2, FBXO46, IRS2, LPAR4, STAT2, ALPL, HEXB, AKIRIN2, BAZ2B, FAM124A, PRPF3, KRTAP5-8, RALGAPA1, SLC35D3, AGTR1, TSEN15, VSTM1, HTT, RAP2A, CHST14, KDM5C, RHOBTB3, TMEM200C, ABHD5, KIF11, NCOA3, PHACTR4, CEP72, RBM26, PRF1, BIRC6, TTC21A, BHLHA9, HMCN1, WDR25, ONECUT3, CYB561D2, GPR35, RALGPS1, APPL1, SFT2D2, AKAP8, RRAGD, GARIN6, WSB1, KCNIP1, MTUS2, SEPHS1, JDP2, USP12, NEK10, LARP1, MEX3B, RARB, RHEBL1, MYO5A, LOXL4, KRR1, PITPNC1, DNASE1L2, KIT, EP300, SS18, CCL17, WNT7B, GABRG1, NTRK3, CCDC83, OSBPL3, LRRN3, TXLNG, FGF13, CACNA1G, NDUFB6, SLC39A10, CAPRIN1, MCM3, ATXN7L1, CLRN2, ST6GALNAC5, FAM156A, KY, FNDC3A, MBNL2, FAM53A, RASA2, NLRP1, CUX1, WDR82, ZFAND1, SRXN1, LEMD2, RNF144A, PPFIA3, MCC, CYP2F1, DNMBP, NXT1, FGF9, EPHA1, CALB2, JMJD1C, SIN3A, PREX1, C9orf72, PGAP2, RSPH3, ACAP3, GREM2, DCBLD2, POMZP3, SSTR3, SGCE, RIPK4, CREB3L3, C3orf70, EYA2, GTF2I, RNF150, TCF7L2, NPFFR1, NRP1, GIGYF2, GJD4, PARD3, MAP4K4, MRPS24, FSTL1, NCF4, SUB1, ABTB3, SPRED2, POLN, TFAP2B, SMARCC1, HNRNPM, SYT6, SCMH1, TAF4, IQGAP3, MICALL2, ELAVL1, MAMLD1, POFUT2, FAM110A, ZMIZ1, IL1R1, RRBP1, ADAMTS14, ATP1B3, SPNS2, ADCYAP1R1, RFC4, MYO10, NTM, ACOX3, OR13J1, RNF152, COX4I2, NPHP4, GDI1, ABCC4, FAM25A, NOD2, UBASH3B, MYO1D, ERMAP, EIF2B5, RNASE7, MOXD1, ETFA, NKPD1, TEAD1, SIAH3, MTRF1, LPAR1, SLCO2A1, EPC2, MYEOV, TRPV2, DCBLD1, RPA1, EGLN1, ATG16L2, ZNF362, DTNB, DCHS1, ATP8B1, SSBP4, RAMP3, DOCK8, ANKRD13A, C4orf33, CCK, EPB41L2, PLIN2, CTCF, RTN1, NRP2, APBA3, ZNF654, MAPK13, AR, PLAGL1, NRN1, VEGFC, KCNA10, MELK, SCN3A, ARHGAP26, CLIP2, SMARCA2, GPR61, DENND2A, CBFB, FOXN3, PPARG, NFKBIZ, ALG14, KRTAP5-5, POLD3, SCARA3, HAO1, PIK3AP1, LONRF1, DLEU7, ATP2C1, MED13L, CIC, TBC1D30, SRGAP1, HDHD3, HDAC7, IQGAP2, FTH1, KRAS, ROBO1, ZNF185, LRP8, TMCC3, NKX2-2, ZNF76, ATP6V1E2, KLF17, WDR5B, RHBDF2, RAB7B, GAB1, GBA3, NOTUM, CXCL1, ACO1, SLC25A36, STC1, GRM1, FAM107A, ZNF618, SPATA4, CDH23, TIPARP, SBF2, COL27A1, DTNBP1, EXOSC10, DCAF12, MTF2, ADCY3, KCTD3, SERTAD2, JAKMIP3, SMAD7, DMRT3, DLX3, ZNF592, POPDC2, DIO2, IRX6, SCAMP4, KANK4, TCEA3, BTC, SIPA1L1, TMEM164, PRIM2, GRHL2, LMTK2, CFDP1, R3HDM2, RMND1, TNFRSF9, AGK, FOXP1, B3GNT7, TNRC6A, DLGAP2, VGLL4, CA12, PACRG, ACADS, PCMTD2, TARBP1, HABP4, FHDC1, RALA, GEM, ASAH2, CDC45, TCF12, GLRX3, ALX4, PPA2, DLEC1, CCBE1, KRT7, BBS5, ANGEL2, GARIN1A, C2CD2, RFX8, PTGFR, MCM4, CDHR1, TNPO2, ARHGAP21, ZBTB38, GPRIN2, ZCCHC12, SLC7A13, CDK14, SPAG9, GPC4, SNX30, GOLGA3, PSMA7, SURF6, TRAF1, LRIG1, MID1, EEF2, BCAN, KHDC1, BCL3, DGKI, TMEM233, BCL9, NTF3, CPNE5, RBP4, GLIS1, ID4, MAGI2, BZW2, MAP3K7, CLIC6, C1R, CPN1, VTI1A, TRIM36, NFIA, PLEC, CEP135, HOXB7, CNOT7, CLRN3, RETN, SH3D19, ITPRIPL2, TWIST1, SMAD3, EIF3H, CMKLR1, TTC21B, TMTC1, RIN2, RAD51AP2, EVL, ARHGEF3, RCHY1, SPRY2, NPEPPS, RAD18, AMH, ITGA8, JOSD2, BATF, MMP1, CDCA7, PNRC2, THPO, SLCO3A1, CTSO, ADCY9, RAB31, ACVRL1, TBCE, RBM47, DLG3, LOXL1, HGSNAT, E2F7, GJA1, VPS8, CHID1, RASL10B, ABCC5, BUB3, GARIN3, PPP4R1, CALCA, CDK19, KRTCAP3, COTL1, CTTN, TM4SF19, GEMIN8, SRI, GPR157, PDZD8, PPIF, RIN3, HECA, ZNRF4, RBBP7, TFR2, ZNF621, PER3, P2RY6, PXDN, EOMES, MANBA, OTOF, SLC9A8, STX17, DNMT1, EVX2, FGFR2, IRGM, RGS12, EMID1, LRRC43, TMEM114, HNRNPD, MGP, MYO1H, CAPN2, STK35, TFEB, FAM110B, CYB5R5, TUBA8, NRG1, PPP3CA, OXCT2, FANCC, PITPNM3, MAP3K8, PRPF40B, FZD7, UGGT2, FBLN1, DRC4, XDH, FAM184A, IGSF9, COL6A1, TMEM108, YEATS4, ARHGAP6, N4BP1, NPRL3, CACNA1A, MMP14, RFX2, PTGIS, PTCH1, GARIN2, SNTG1, UBR1, SNX25, MRAP2, APOL3, MDM4, TCERG1, FGF8, C7orf33, CYP26B1, GSDMA, NOVA2, PALMD, GRTP1, EIF2AK4, SMYD3, UNC13D, ALX1, COL5A3, DNASE1, SMOC1, PAQR5, ABCB10, SLC25A37, TSPYL4, SNX18, RNF213, RC3H1, OR1F1, BAHCC1, CHSY3, COL12A1, FAT1, CD28, GYPC, CALM3, EPO, LATS1, RASSF8, NUBP1, CNNM1, TAB3, RALGAPA2, RASA3, FGD3, MTPAP, CHODL, MYO19, SLC35F3, ARRDC2, CLYBL, ADAP1, CLSTN3, NR2E3, PPP3CC, SOCS7, KCNJ16, COL8A1, TNKS2, CHST10, NTRK1, PLCB2, LHX4, WDFY2, FMN2, TASL, CHSY1, GPM6A, RGL3, SERPINE2, IMPA2, NAGLU, HS3ST3A1, ANXA1, MATN1, ZNF341, LRRK1, IL18BP, GFRA1, USH1C, MYLK4, TMEM201, ETS1, ROBO3, NEDD9, GPAM, AZIN1, PGM3, GFPT2, YTHDC1, EIF5, EFHC1, CYP3A7, OTX1, SH3BP4, PRP4K, TAF1B, EIF2AK1, ADRB1, TAPBPL, RBMS1, NME1, ZNF532, ST8SIA5, LMO1, SLC14A1, TMPRSS11D, SYNDIG1, DIAPH3, AP2A2, PRKAR2B, RPS6KA6, FBXW10B, LRRC30, VTI1B, EMILIN3, CX3CR1, KIAA1671, ATG10, NAMPT, BMF, APPL2, RGL1, DDR2, CDK1, SLC24A5, C10orf95, PHACTR3, SACM1L, MARK3, IL13RA1, BARHL1, OPRD1, LBR, PPP1R1B, SPATA9, PLEKHD1, DDX55, RBM17, MFHAS1, ARHGEF1, STAG1, FRRS1, EVI2A, NINL, CEP128, HDHD2, RHCG, NALF1, SLC38A6, NDRG1, BDKRB1, MAP1B, PRSS38, LIN52, CDK6, NEDD4, EEA1, GCGR, RHOBTB1, C3orf18, PBOV1, CR1L, TSPAN32, ZNF852, FBLN7, ATP7B, CIDEB, ANKRD28, BMP2, NUDT3, RORA, CAPN9, INCENP, RAPGEF2, OAF, SMS, CPA3, ZYG11B, ZC3H4, ZFP36L1, STAG2, SHC4, STT3B, SDCCAG8, POLD2, GRB14, MRPL4, ARHGEF10L, SLC25A28, CMKLR2, ZSCAN4, MAPKBP1, SECTM1, XYLT1, TSN, DBX1, DEPDC1B, CBLN2, STK33, TGIF2, KDM2B, GAK, ST3GAL4, CLMP, NDUFB4, INPP5A, BMP10, STS, SEMA3G, PDZRN3, SHISA2, FLRT2, FBLN2, DOK7, PPP2R2B, GRK1, TEKT4, SLC6A2, FAM76B, KLF4, CDH26, PCSK6, PPIL1, ARHGEF11, IRX5, PXMP2, MARCO, RXRA, GRIK5, DRD5, KDM3A, GLG1, RASAL2, FAM174B, BCL6, LGALS2, ANKRD29, TCF21, PPP1CB, DEFB1, AKR1B1, FYRD1, PCBP4, RASD2, LGALS3, XG, CISD3, HERC4, IHO1, ZNF232, SLCO2B1, TBL1X, TXLNB, LEF1, C4orf17, FBXO17, TUBGCP3, SLC37A1, PSMA3, INHBB, CPEB3, RUMY1, FADS2, LINGO1, DUSP6, SLTM, HHIPL2, ENOX1, MLLT1, CHD9, GNE, FYN, HMGB1, NXPH4, ATG5, WSCD1, KLHL8, NHLH1, MPHOSPH10, LMO2, GAMT, BRD9, ENDOD1, TRAF3, PTGER4
Column: mmc3.xlsx-ATAC_VS_microarray_down_express-ENSEMBL

Paper: PMC11625291 (part 5 of 5)
